Paper: PMC8190145
Gene lists read by software from the paper's tables and supplementary files (Rummagene). Names were converted to human gene symbols, whatever the organism studied; row order is not kept.

Column: 41598_2021_Article_91258.nxml--Target
Caption: was performed with the Maxima H Minus First Strand cDNA Synthesis Kit (Thermo Scientific, K**1**)  List of primers used for RT-qPCR experimentsACP5 (TRAP)BMP2CALCRCD68CTSKCXCR1CXCR2DCSTAMPIL6ST (gp130)CCL2 (MCP-1)CSF1 (M-CSF)CXCL1 (GROα)CXCL2 (GROβ)CXCL3 (GROγ)CXCL8 (IL-8)CXCL12 (SDF-1)HPRT1IL1BIL6IL10ITGAVLIFMARCOMMP9NFATC1OSMTGFB1TNFTNFSF11 (RANK-L)TNFRSF11A (RANK)TNFRSF11B (OPG)VEGFA
Genes (31): ACP5, BMP2, CALCR, CCL2, CD68, CSF1, CTSK, CXCL12, CXCL2, CXCL3, CXCL8, CXCR1, CXCR2, DCSTAMP, HPRT1, IL10, IL1B, IL6, IL6ST, ITGAV, LIF, MARCO, MMP9, NFATC1, OSM, TGFB1, TNF, TNFRSF11A, TNFRSF11B, TNFSF11, VEGFA

Column: 41598_2021_91258_MOESM4_ESM.xlsx-Secretome-Unnamed_2
Caption: in UNT-CM (fold change ≥ 2 and p value ≤ 0.03, Fig. 5A, Data **S1**)  Supplementary Information 1
Genes (1333): A1BG, A2M, AARS1, ABHD14B, ABI3BP, ACAA2, ACAT2, ACBD3, ACLY, ACO1, ACO2, ACOT1, ACP1, ACTB, ACTC1, ACTG1, ACTG2, ACTN1, ACTN4, ACTR1A, ACTR2, ACTR3, ACY1, ADA, ADAM10, ADAM15, ADAM17, ADAM9, ADAMTS12, ADAMTS5, ADAMTS7, ADAMTSL1, ADCY3, ADD1, ADH5, ADIPOQ, ADISSP, ADPRS, ADSL, ADSS2, AEBP1, AFM, AGA, AGRN, AGT, AHCY, AHNAK, AHSA1, AHSG, AIDA, AIFM1, AIMP1, AIMP2, AK1, AK2, AK3, AKR1A1, AKR1B1, AKR1C3, AKR7A2, ALAD, ALB, ALCAM, ALDH16A1, ALDH9A1, ALDOA, ALDOC, AMBP, AMPD2, ANGPTL2, ANGPTL4, ANP32A, ANP32B, ANPEP, ANTXR1, ANXA1, ANXA11, ANXA2, ANXA5, ANXA6, AP1B1, AP1G1, AP1M1, AP1S1, AP2A1, AP2B1, AP2M1, AP2S1, AP3B1, AP3M1, APCS, APEH, APEX1, API5, APLP2, APOA1, APOA4, APOB, APOD, APOE, APOH, APP, ARCN1, ARF1, ARHGAP1, ARHGDIA, ARL6IP5, ARPC1A, ARPC1B, ARPC2, ARPC3, ARPC4, ARPC5, ARPC5L, ARSA, ARSB, ASAH1, ASL, ASNS, ASS1, ATIC, ATL3, ATP5F1B, ATP6AP1, ATP6AP2, ATP6V1A, ATP6V1B2, ATP6V1C1, ATRN, AXL, AZGP1, B2M, B3GNT9, B4GALT1, B4GALT4, B4GAT1, BAG2, BASP1, BAX, BCAT1, BKGD, BLMH, BLVRA, BMP1, BOLA2, BPNT1, BST1, BTD, BTN2A1, BZW2, C11orf68, C1QA, C1QB, C1QC, C1QTNF5, C1R, C1RL, C1S, C3, C4A, C4BPA, C5, CAB39, CACYBP, CALD1, CALM1, CALR, CALU, CAMK2D, CAND1, CANT1, CANX, CAP2, CAPG, CAPN1, CAPN2, CAPNS1, CAPZA1, CAPZA2, CARS1, CASK, CASP3, CAST, CAT, CAVIN1, CBR1, CBX3, CCAR2, CCDC124, CCDC80, CCDC91, CCN1, CCN3, CCN5, CCT2, CCT3, CCT4, CCT5, CCT6A, CCT7, CCT8, CD109, CD24, CD248, CD44, CD59, CD5L, CD63, CD81, CDC37, CDH13, CDH2, CEMIP, CFD, CFH, CFHR1, CFI, CFL1, CFL2, CHI3L1, CHID1, CHPF, CHST14, CHST3, CILP2, CIRBP, CLEC11A, CLEC3B, CLIC1, CLIC4, CLN5, CLSTN1, CLSTN2, CLTC, CLU, CMPK1, CNBP, CNDP2, CNN1, CNN2, CNN3, CNOT12, CNPY2, COL10A1, COL11A1, COL12A1, COL14A1, COL15A1, COL16A1, COL18A1, COL1A1, COL1A2, COL2A1, COL3A1, COL4A1, COL4A2, COL5A1, COL5A2, COL5A3, COL6A1, COL6A2, COL6A3, COL7A1, COL8A1, COL8A2, COLGALT1, COMMD10, COMP, COPA, COPB1, COPB2, COPE, COPG1, COPS2, COPS3, COPS4, COPS5, COPS6, COPS7A, COPS8, COPZ1, COPZ2, CORO1B, CORO1C, COTL1, CP, CPA4, CPE, CPLANE1, CPOX, CPPED1, CPQ, CPSF6, CRIP2, CRK, CRKL, CRLF1, CRTAP, CRYZ, CS, CSE1L, CSF1, CSF2RB, CSPG4, CSRP1, CSRP2, CST3, CSTB, CTBS, CTH, CTHRC1, CTNNA1, CTNNB1, CTSA, CTSB, CTSD, CTSF, CTSL, CTSZ, CTTN, CUL1, CUTA, CXCL12, CYCS, CYRIB, CZIB, DAG1, DARS1, DBN1, DBNL, DCBLD2, DCN, DCPH1, DCPS, DCTD, DCTN1, DCTN2, DCUN1D1, DDAH1, DDAH2, DDB1, DDT, DDX1, DDX17, DDX39B, DDX42, DDX6, DENR, DHX9, DIABLO, DKK3, DLD, DNAJC3, DNASE2, DNPEP, DPP3, DPP7, DPP9, DPYSL2, DSP, DSTN, DTD1, DUSP3, DYNC1H1, DYNLL1, DYNLRB1, ECH1, ECHDC1, ECHS1, ECI1, ECM1, ECM2, EDF1, EDIL3, EEA1, EEF1A1, EEF1B2, EEF1D, EEF1E1, EEF1G, EEF2, EFEMP1, EFEMP2, EFHD2, EHD2, EIF1AX, EIF2A, EIF2S1, EIF2S3, EIF3A, EIF3B, EIF3C, EIF3F, EIF3G, EIF3L, EIF4A1, EIF4A2, EIF4B, EIF4G1, EIF5, EIF5A, EIF6, ELAVL1, EMILIN1, EML4, ENAH, ENO1, ENO2, ENPP1, ENPP2, ENTPD8, EPB41L2, EPDR1, EPRS1, EPS15L1, EPYC, ERAP1, ERH, ERO1A, ERP29, ERP44, ESM1, ESYT1, ETF1, EWSR1, EXT1, EXT2, EXTL2, EZR, F2, FABP5, FAH, FAHD1, FAM114A1, FAM20A, FAM20C, FAM3C, FAP, FARP1, FASN, FAT1, FBLIM1, FBLN1, FBLN5, FBN1, FDPS, FERMT2, FERMT3, FGA, FGB, FGF7, FGFR1, FGG, FH, FHL2, FHL3, FKBP10, FKBP1A, FKBP2, FKBP3, FKBP7, FKBP8, FKBP9, FLNA, FLNB, FLNC, FLRT2, FMOD, FN1, FNDC1, FNTA, FSCN1, FST, FSTL1, FSTL3, FTH1, FTL, FUBP1, FUCA1, FUS, G3BP1, G3BP2, G6PD, GAA, GABARAP, GALM, GALNT1, GALNT10, GALNT2, GALNT5, GANAB, GAPDH, GART, GAS6, GASK1B, GATD3, GBA1, GBE1, GC, GCNT1, GDF6, GDI1, GDI2, GET3, GFPT1, GFRA1, GFUS, GGCT, GGH, GLG1, GLO1, GLOD4, GLRX3, GLUD1, GLUL, GM2A, GMFB, GMPR2, GNAI2, GNAS, GNB1, GNPDA1, GNPTG, GNS, GOLM1, GOPC, GOT1, GOT2, GPC1, GPC4, GPC6, GPI, GPNMB, GPS1, GRB2, GRN, GSN, GSR, GSS, GSTO1, GSTP1, GYG1, H2AC4, H2BC3, H3-4, H4C1, H6PD, HABP2, HADH, HAGH, HAPLN1, HAPLN3, HARS1, HBB, HDGF, HDHD2, HDLBP, HEBP1, HEBP2, HEXB, HGS, HIBCH, HINT1, HK1, HLA-A, HMCN1, HMGB1, HMOX1, HNRNPA1, HNRNPA2B1, HNRNPA3, HNRNPC, HNRNPD, HNRNPDL, HNRNPF, HNRNPH1, HNRNPH3, HNRNPL, HNRNPM, HNRNPR, HNRNPU, HNRNPUL2, HP, HPRT1, HPX, HRG, HS1BP3, HSP90AA1, HSP90AB1, HSP90B1, HSPA13, HSPA1A, HSPA4, HSPA5, HSPA8, HSPA9, HSPB1, HSPD1, HSPE1, HSPG2, HTRA1, HYOU1, IAH1, IARS1, IARS2, ICE1, IDH1, IDUA, IFI35, IFT25, IGF2, IGF2R, IGFBP2, IGFBP3, IGFBP4, IGFBP5, IGFBP6, IGFBP7, IGFN1, IGK, IGL, IL11, IL6, ILF2, ILF3, IMPA1, INHBA, IPO5, IPO7, IPO9, IQGAP1, ISLR, ISOC1, IST1, ITGB1, ITGB5, ITGBL1, ITIH1, ITIH2, ITIH4, ITIH5, KANK2, KARS1, KCTD12, KCTD3, KHDRBS1, KHSRP, KLHL13, KNG1, KPNA3, KPNB1, KPRP, KRT1, KRT10, KRT14, KRT2, KRT5, KRT77, KRT9, KTN1, LAMA2, LAMA4, LAMA5, LAMB1, LAMB2, LAMC1, LAMP1, LAMP2, LAMTOR3, LASP1, LDHA, LDHB, LDLR, LFNG, LGALS1, LGALS3, LGALS3BP, LGMN, LGSN, LIF, LMAN1, LMAN2, LMCD1, LMNA, LMNB1, LMNB2, LMO7, LONP1, LOX, LOXL1, LOXL2, LOXL3, LOXL4, LPA, LPP, LRP1, LRRC15, LRRC59, LTA4H, LTBP1, LTBP2, LTBP3, LUM, LXN, LY96, MACF1, MAGOHB, MAMDC2, MAN1A1, MAN1B1, MAN2A1, MANBA, MANF, MAP1A, MAP1B, MAP1LC3B, MAP4, MAPK1, MAPRE1, MARCHF7, MARCKS, MAT2A, MAT2B, MATN2, MATN3, MBTPS1, MDH1, MDH2, MEGF6, MEGF8, MESD, MET, METRNL, MFAP2, MFAP4, MFAP5, MGAT1, MGAT2, MIF, MINPP1, MMP1, MMP13, MMP14, MMP2, MMP8, MMRN1, MMUT, MOB1A, MRC2, MRPL13, MSN, MTAP, MTPN, MVP, MXRA5, MXRA8, MYDGF, MYG1, MYH10, MYH9, MYL12A, MYL6, MYL9, MYLK, MYOF, NACA, NAGA, NAGK, NAGLU, NAMPT, NANS, NAP1L1, NAPA, NARS1, NAXE, NBL1, NDNF, NECAP2, NECTIN2, NEDD8, NEGR1, NEO1, NEU1, NFASC, NIBAN2, NID1, NID2, NIF3L1, NIPSNAP3A, NIT1, NIT2, NLN, NME1, NME1-NME2, NME3, NNMT, NONO, NOTCH3, NPC2, NPEPL1, NPEPPS, NPLOC4, NPM1, NPM3, NPR3, NQO2, NRDC, NRIP3, NRP1, NRP2, NSFL1C, NT5C, NUCB1, NUCB2, NUCLEOLIN, NUDC, NUDT21, NUDT5, NUMA1, NUTF2, NXN, OAF, OGA, OGN, OLA1, OLFML2B, OLFML3, OMD, ORM1, OSBP, OSTF1, OTUB1, P3H1, P4HA1, P4HA2, P4HB, PA2G4, PABPC1, PACS1, PAFAH1B1, PAFAH1B2, PAICS, PAIP1, PALLD, PAM, PAMR1, PAPPA, PARK7, PARP1, PARP4, PARVA, PAWR, PBDC1, PCBP1, PCBP2, PCK2, PCMT1, PCNA, PCOLCE, PDAP1, PDCD6, PDCD6IP, PDE4DIP, PDGFC, PDGFD, PDGFRB, PDIA3, PDIA4, PDIA6, PDLIM1, PDLIM2, PDLIM4, PDLIM5, PDLIM7, PDXK, PEBP1, PENK, PEPD, PFAS, PFDN2, PFN1, PFN2, PGAM1, PGD, PGK1, PGLS, PGM1, PGM2, PGM3, PGRMC2, PHGDH, PHPT1, PICALM, PITHD1, PITPNA, PITPNB, PKM, PLAT, PLAU, PLBD2, PLCG1, PLD3, PLEC, PLEK, PLG, PLIN3, PLOD1, PLOD2, PLOD3, PLS3, PLTP, PLXDC2, PLXNB2, PML, PNP, PODN, POFUT2, POGLUT3, POLR2H, POSTN, PPA2, PPBP, PPIA, PPIB, PPIC, PPME1, PPP1CA, PPP1CB, PPP1R12A, PPP1R7, PPP2CA, PPP2R1A, PPP3CA, PPP6C, PRCP, PRDX1, PRDX2, PRDX3, PRDX4, PRDX5, PRDX6, PRELP, PREP, PREPL, PRKACA, PRKAR1A, PRKAR2A, PRKDC, PRMT1, PRNP, PROCR, PROS1, PRSS1, PRSS23, PSAP, PSAT1, PSMA1, PSMA2, PSMA3, PSMA4, PSMA5, PSMA6, PSMA7, PSMB1, PSMB10, PSMB2, PSMB3, PSMB4, PSMB5, PSMB6, PSMB7, PSMB8, PSMB9, PSMC1, PSMC2, PSMC3, PSMC5, PSMD1, PSMD11, PSMD12, PSMD13, PSMD14, PSMD2, PSMD3, PSMD4, PSMD5, PSMD6, PSMD8, PSMD9, PSME1, PSME2, PSME3, PSPH, PTBP1, PTGDS, PTGR1, PTK7, PTPA, PTPN11, PTPN23, PTPRG, PTPRK, PTPRM, PTX3, PUF60, PURA, PURB, PXDN, PYGB, PYGL, QDPR, QPCT, QSOX1, RAB11B, RAB1A, RAB2A, RAB7A, RAC1, RACK1, RAD23B, RAN, RANBP1, RAP1A, RAP1GDS1, RARRES2, RARS1, RASA1, RBBP4, RBM3, RBM8A, RBMX, RCC2, RCN1, RCN3, RDX, REXO2, RGMB, RHOA, RNASE4, RNASET2, RNPEP, RO60, ROCK1, RP2, RPEL1, RPL10A, RPL11, RPL12, RPL22, RPL24, RPL27A, RPL30, RPL35A, RPL5, RPL7, RPLP0, RPLP1, RPLP2, RPS10, RPS11, RPS12, RPS15A, RPS16, RPS18, RPS19, RPS20, RPS21, RPS27A, RPS28, RPS3, RPS3A, RPS4X, RPS5, RPS7, RPSA, RRBP1, RSU1, RTCA, RTN4, RTRAF, RUVBL1, RUVBL2, S100A10, S100A11, S100A13, S100A6, SAFB, SBDS, SCFD1, SCG2, SCP2, SCRN1, SDC1, SDC4, SDCBP, SDF4, SEC13, SEC22B, SEC23A, SEC24C, SEC24D, SEC31A, SELENBP1, SEMA3B, SEMA3C, SEMA5A, SEMA7A, SEPHS1, SEPTIN11, SEPTIN2, SEPTIN7, SEPTIN9, SERBP1, SERPINA1, SERPINA3, SERPINA4, SERPINB1, SERPINB6, SERPINB7, SERPINB8, SERPINC1, SERPIND1, SERPINE1, SERPINE2, SERPINF1, SERPING1, SERPINH1, SERPINI1, SET, SF3A1, SF3B3, SF3B4, SFPQ, SFRP4, SGSH, SH3BGRL, SH3BGRL2, SH3BGRL3, SIAE, SIL1, SIRPA, SKP1, SLC1A5, SLC39A10, SLC3A2, SLIT3, SMOC1, SMPD1, SND1, SNED1, SNRPA, SNRPA1, SNRPB, SNRPD1, SNRPD2, SNRPD3, SNRPE, SNX12, SNX3, SOD1, SOD2, SOD3, SORBS2, SOX5, SPARC, SPECC1, SPOCK1, SPON2, SPTBN1, SRGN, SRI, SRM, SRP9, SRPX, SRPX2, SRSF1, SSB, SSBP1, SSC5D, ST13, STAT1, STC2, STIP1, STMN1, STRAP, STX7, STXBP1, SULF1, SUMF1, SUMF2, SUMO2, SUPT16H, SVEP1, SWAP70, SYNCRIP, SYT7, TAGLN, TAGLN2, TALDO1, TARS1, TATDN1, TAX1BP3, TBCA, TBCB, TBCK, TBL1XR1, TCN2, TCP1, TES, TFG, TFPI, TFRC, TGFB1, TGFB1I1, TGFB2, TGFBI, TGM2, THBS1, THBS2, THBS3, THOP1, THUMPD1, THY1, TIA1, TIGAR, TIMP1, TIMP2, TIMP3, TIPRL, TKT, TLN1, TMOD3, TMPO, TNC, TNFAIP6, TNFRSF11B, TNPO1, TNRC6C, TNS1, TP53BP1, TP53I3, TPD52L2, TPI1, TPM1, TPM2, TPM3, TPM4, TPP1, TPP2, TPR, TPT1, TRIM28, TRIP10, TRPC7, TSKU, TSN, TTBK1, TTR, TUBA1B, TUBB, TUBB3, TUBB4B, TWF1, TWF2, TWSG1, TXN, TXNDC12, TXNDC17, TXNDC5, TXNL1, TXNRD1, UAP1, UBA1, UBA2, UBE2D2, UBE2I, UBE2K, UBE2L3, UBE2M, UBE2N, UBE2V1, UBE2V2, UBFD1, UBLCP1, UCHL1, UCHL3, UFD1, UGDH, UGGT1, UGP2, ULBP2, UNC5C, UROD, USO1, USP14, USP5, VAMP7, VAPA, VASN, VASP, VAT1, VCAM1, VCAN, VCL, VCP, VIM, VPS26A, VPS26B, VPS29, VPS35, VTA1, VTN, VWA5B2, VWF, WARS1, WDR1, XPNPEP1, XPO1, XPOT, XRCC5, XRCC6, XYLT1, XYLT2, YARS1, YKT6, YWHAB, YWHAE, YWHAG, YWHAH, YWHAQ, YWHAZ, ZNF207, ZYX
